Paper: PMC9426463
Gene lists read by software from the paper's tables and supplementary files (Rummagene). Names were converted to human gene symbols, whatever the organism studied; row order is not kept.

Column: Data_Sheet_1.docx-0-Quantitative_PCR
Caption: was normalized with TBP. The primer informations used in this study are provided in **Supplementary Table 1**  Click here for additional data file
Genes (14): CDKN1A, CDKN2A, GFAP, HSPA5, IFNG, IL6, LMX1A, MAP2, PAX3, SOX2, TH, TNF, TP53, XBP1
